Paper: PMC8626557 (part 3 of 4)
Source: Rummagene, which extracts columns of genes from supplementary tables. Genes are given as human symbols even where the study used another organism, and not in the table's order.

Column: 41467_2021_26940_MOESM7_ESM.xlsx-B-DEG-Supplementary_Data_4_Seurat_based_clustering_of_all_peripheral_lymphoid_cells_analyzed_by_scRNA-seq
Caption: Supplementary Data 4
Genes (1666): DNAJC8 N4BP2L2 CCDC186 ESCO2 SHFL H1-2 MFNG IK EEF1B2 IFI16 FAM107B ATF7IP TSPYL2 PRP4K ARID5A TNIK SLC39A10 PPIB PRSS23 CDC42SE2 LDLRAP1 CNBP HPS1 DUSP2 FUS FPGS PTPN6 CNPY3 SNX17 SAMD9L FKBP5 CCR7 YPEL5 PLAAT4 LY6E CTDSPL2 WAC CCDC59 GSTK1 PLEK FTSJ1 SNRPE MIA3 GNG5 SKA3 IFITM2 DDX21 PRDM2 PIBF1 SAMD9 POLDIP2 SH2D1A AGK SRP14 TRIM38 DDX18 ZFAND6 BAG5 SPATA13 CYLD IFITM3 KPNA4 LBR HPCAL1 MYSM1 SFPQ GET4 VAV3 ZNF652 DOCK8 LIMD2 KLF2 POLR1D TBC1D10A ASH1L C1GALT1 ELOVL1 EIF1AY BDP1 G6PD ETNK1 SYS1 ATF6B DDHD1 CCZ1 IGFBP7 LSM4 CD8A FMR1 BNC2 ZAP70 KDM5A PDE4D TK1 GYPC WDR82 S100A8 LAMTOR4 MYCBP2 BAZ1B TRIP11 MRPL12 BPTF DCTN2 PCLAF ZBTB38 TRIP12 MACF1 COXFA4 RBM5 SUPT4H1 ASCC3 ERI3 CDV3 LTB TAX1BP1 PAG1 RBM26 ICAM3 KLRG1 ARPC4 LYPLA2 TMEM41B SYNE1 SERF2 YPEL3 FLT3LG TTC19 GSTO1 PRRC2C SMIM14 PTMA SELENOW TLE5 RNF157 CCND3 PNRC1 IER3IP1 GLMP HLA-DRB5 SUZ12 SPTY2D1 ARID4A NIBAN1 S1PR5 CYFIP2 BBX AAMP SMIM10L1 NME2 MYL6 ID3 ARHGAP9 C1orf162 JAK3 PKM CAB39 TMEM59 OTUB1 GNS INO80E SF1 PDCD7 H4C3 COX7A2 MAP3K2 STUB1 ZNF91 YWHAH NUFIP2 KLRF1 NRIP1 NUF2 SEC61A1 GPSM3 TASOR2 COX16 ITM2A GTF2I CHCHD10 UTRN DENR SNRPA INPP5K GIMAP5 GATAD2A UBAP1 HLA-B TMED9 NDUFS6 DEK NPDC1 STK39 PMAIP1 TMOD3 B3GNT7 ZFP36L1 ITK COPE TNFRSF1A CAST ADA USP34 HMGN4 GMDS TTN SIGMAR1 CSGALNACT2 CD27 UQCRC1 DAP3 ZNF33A KIAA1143 PIGT RIOX1 STK26 DCXR SNX3 NAALADL1 COMT WDR74 TSPO LCP2 CALM2 SMCHD1 ASMTL ATAD5 PRR14 PSMA4 MAPKAPK3 MEA1 CIAO2A SLC4A7 PHF1 COPZ1 DDX39B RNF169 TRIM56 VHL EIF3F AKAP13 RIOK3 XPC BBLN MLLT6 ZNF224 S100A6 GOLGA4 CASK SKIC3 OASL PDE3B CD8B TSC22D4 ALYREF STING1 FCRL6 TM9SF3 MZT2A RAD23A PPP1CB SPCS3 SPC25 SAP18 ROCK1 MAP4 TMEM43 LAIR2 TASOR S100A4 ADIPOR1 DOCK10 TPT1 MDFIC PASK PRR13 GNB2 RSL24D1 CD320 SNRPN TPI1 TRADD PICALM MVP EIF3J MIF4GD NUTF2 PXN RHOT2 LAG3 SIPA1 MYO9B TADA3 RBM33 MYO1F FYN LUC7L3 RNF149 QKI CCNY AUP1 HSD17B11 AGTPBP1 DDOST UCP2 RNF181 GGNBP2 SYNRG TUT4 GALNS HAPSTR1 EVA1B SLC17A5 CCDC66 UBA1 ZNF217 ITFG2 TMEM230 DDT PET100 HCST ABHD17A PARP8 SLC1A5 AP2M1 FAM204A MYB UPP1 FXYD5 GOLGB1 VSIR SMARCA2 SLIRP NDUFA6 AP3S1 GLUD1 HMGN3 CCNA2 PTCD3 PBX4 NUCB2 EIF6 CCNI ZBTB11 CMPK1 LTN1 HEXA APOL1 CEP290 WTAP SSH2 GSN RESF1 CEMIP2 RETREG1 TPM3 ERCC2 RGS14 COPS9 XRCC5 ROMO1 KLF13 GZMH CKAP2 TRAF7 IL32 NDFIP1 TOP2A PRMT1 SMAP2 PPP2R5C MRPL47 MYL12B KIF11 AQP3 IER5 SHARPIN PJA2 SRSF5 TGOLN2 CDK2AP2 MPHOSPH9 RUNX3 KIR3DL1 PACS1 CD74 STK17A RSU1 MGAT1 UBR4 GLS MUS81 HMOX2 NAAA PNISR TNFAIP3 SMDT1 MAD2L1 ARHGAP17 PAK2 YPEL1 BORCS7 RASSF5 BIRC6 CENPC ZNF292 ITGAM CTCF NKTR NSMCE3 CHD3 HIGD2A ARF6 OAZ1 ARHGEF1 YME1L1 CNPPD1 AMZ2 SH2D2A TKT SYNCRIP RAC1 TAPBPL NAA38 PHF19 COMMD7 NOP56 BIRC3 NASP TACC3 PGK1 ZNF37A SPAG9 SELENOH GABARAP CREBBP LCMT1 COX6B1 AKAP8 RIN3 TCIRG1 ATAD2 PRKDC PLSCR1 CPSF7 EEF2 RTF1 SYNGR2 TBL1XR1 MALT1 RNF166 PSMB9 CCND2 XCL2 AP1B1 SLCO3A1 IFI6 GLTP CSKMT CD48 IQGAP2 ARPP19 HIPK1 JOSD1 CYTIP TAOK3 PGP THRAP3 DYRK2 RASA3 PLP2 ZNF708 PRPF40A KIF2A KLRB1 SHKBP1 CHKB CHD4 SMIM29 SF3B1 ZBTB1 KANSL1 RBCK1 COX6A1 APOBEC3G MED15 SNRPB DUSP11 FKBP1A GLUL SRGN KMT2A SON SPON2 PRKCA ZFP36 RHOF GOLGA7 HAUS4 SELENOK SCAMP2 TMEM219 RAN UBE2Q1 FLOT1 NSRP1 NDUFV1 CD300A CWC22 STAG1 TPR ARL5A HERPUD1 LIPA RORA ZNF331 IL2RG ELAC2 LPXN ARF5 RCAN3 ITGB1 XRN1 CD2 ARHGAP4 CCNQ NECAP1 PGAM1 APC DENND2D APOL6 CDC42 VCP NOSIP BAX ASXL1 WDR1 BRD10 TBC1D10C IL2RB CEP55 ERH RABGGTA LEF1 EZH2 SPINK2 CCNB1 DYNC1I2 MAP3K1 CD3E LAMTOR1 ERBIN GRSF1 TMPO ICE1 NENF PIK3R1 ECH1 RASGRP1 RNMT OSBPL5 TMEM11 TNFSF12 SLF1 TRMT112 DPM3 PPP1CC DDX3Y SELENOT CD3G CD69 LCK REL S1PR4 SCML4 RBM25 STAT1 RHOC UBIAD1 BCLAF1 KAT6B ELMO1 ICAM2 CD53 SHISA5 PLK1 TMUB1 ACTB CALHM2 TMIGD2 THAP12 FCMR MND1 PML YWHAQ NKG7 NDUFA13 IKZF3 TACC1 PCBP2 MAPK1 ARFGEF1 CD52 TOMM5 NIN NT5C GZMM CSNK2B MAP7D1 MXI1 DDX39A CD46 STIM2 PHACTR2 APMAP TTC38 DUSP12 CBX4 BLOC1S1 LTAP1 NCR3 KCNAB2 TECR BATF WDR45 WDR5 S1PR1 CTSD EIF3B TRIM73 MRPL23 DDX46 RFLNB PCF11 HLA-A DENND1C STK4 PRNP OST4 ZNF276 GLB1 POLR2L EMP3 PIM1 PTOV1 LENG8 PTBP3 LAMP2 DLGAP5 CNTRL ARL6IP1 IL12RB1 SRP68 NDUFB8 FAAP20 LRP10 TNRC6B STAG2 INPP4A EVI2B CD247 SP140L ETS1 STK17B KMT2C CYCS R3HDM2 ATM TARDBP CDK11B PMF1 NUCKS1 PBRM1 ARF1 PAXBP1 DUSP1 GTF2A1 CREBRF TRABD CBL VPS4B CCDC6 SRSF7 DHRS7 BLTP1 RGS1 ZNF638 SCRN2 RASSF1 PYHIN1 EPM2AIP1 GDI1 RNF19A TMC6 HELB SELPLG ADGRE5 CHCHD2 CD244 HUWE1 RHOH GLIPR2 IFI44 RAP2C PCIF1 UBE2C MAFF TSC22D3 PBDC1 PIP4K2A CKLF TNFRSF14 POLR2G NUSAP1 PPP1R14B DDX17 ORMDL1 RNF139 UBN1 DNAJC4 PHB2 H1-4 PTPRE MPHOSPH8 PTP4A2 NMT2 ZMYM2 ARL4C CD3D HP1BP3 PSTPIP1 TMEM120B HSD17B10 APEX1 HLA-DRB1 RNF126 METRNL TTC14 H1-3 RHBDD2 WASHC1 GNPTG SH3BGRL3 STXBP3 PREB H2AC20 MELK CLK1 TERF2 NFATC2 PCNX1 IGF2R UQCR11 TSPAN32 MBTPS1 FOXM1 SOS2 RCSD1 PPHLN1 TMBIM1 JUN POMC GPR183 ETHE1 ABR HSH2D EPC2 ADGRG1 NARS1 LIME1 TENT5C TTC39C ARPC1A CHD1 TRIM22 CAPZA1 RRM2 LLPH VIM P2RY8 SLC27A3 EIF2S3 CSNK1G2 YIPF4 GRK2 PSAP GIMAP1 PAXX SMC3 HECA RB1CC1 SAT1 CHP1 CCDC82 MAPRE2 LAMP1 RFC2 PNPLA2 UBALD2 CHMP4A USP7 ERAP2 SLC35B2 FGR H2BC9 DOCK2 TRPM7 FAM89B ZDHHC3 ANP32E PPP4R3A CEBPZ AURKB RAB24 TCF7 TOP2B GATD3 CTSA COX7C CCDC141 CALM3 MXD4 CHD2 SELL DTL CMIP ZMYM4 SQOR FUBP1 PPP2R1A PPP4C WDR83OS YTHDC1 TMSB10 ITGB7 NHERF1 C1orf56 BCL2L1 SIK3 PPP1R2 CALR RAB5C IER2 MED13 MZT2B EFHD2 CHD8 THOC1 DDX24 FBXW5 ATF4 GBP4 GNAI2 ZC3H13 FAM111B SYK IFI44L PIH1D1 MAN2B1 KIR2DL4 WBP2 RSRC2 MAF EVL PTDSS1 TRAPPC1 MIEN1 ACADVL SNRPB2 PHACTR4 MAT2B CNOT6L TNFAIP8 EEF1D TXNL4A EIF3A ANXA6 HEBP2 UBE2D3 ST3GAL5 UQCR10 SLC44A2 CRYBG1 RALY HSF1 BCL2L11 REX1BD TUT7 SORL1 USP1 TNFRSF18 CYB5R3 MRPL4 TBC1D25 CLEC2B PURA PPDPF FRYL ZNF518A TAF10 OXNAD1 SOS1 IGFBP4 S100A10 DPF2 AHNAK CWF19L2 MBD2 TMA7 CEP350 CFAP97 CDC5L KNL1 FXR1 ARID1B PKN2 AP2A1 AMD1 OFD1 CKAP2L ABHD12 CX3CR1 VPS13C SMARCC1 LPCAT1 N4BP2 PPP2R5E NCOR2 VAMP2 PHF10 KATNBL1 CYTH4 PRPS1 H2AZ2 TLK2 DNAJC21 SHOC2 HIKESHI PGD PDE7A EIF1 ACO2 CD160 ZFC3H1 FBXW7 EEF1A1 KTN1 UBE2H LMF2 EIF4A2 SLC25A6 ACAA2 MAP2K2 SETD2 CCNB2 CLPP CAP1 ATIC SF3B4 PSMB3 WNK1 RGCC BRD1 TOMM20 SMAD2 FYRD1 GBP2 CD55 UQCRQ SYNE2 RAB7A ESCO1 UBE2L6 NCR1 CLIC1 FCGR3A SPTSSB PTGER2 PPP1R12A ZWINT SLC38A1 SDHAF2 USP33 CCL5 SENP7 SSR4 SPSB3 RASAL3 SRSF10 BIN1 ELOB ZEB2 ZNF148 MAP2K3 CITED2 ZNHIT2 ZNF394 GTSE1 BCL2 ANTKMT GMFG PTPRA CDK13 ELK3 RALBP1 CAPZB R3HDM4 KRR1 MYOM2 HMMR HIVEP2 SUPT16H DDX5 NSD1 PRIMPOL CFL1 THOC2 SLC5A3 SLC38A2 SELENOF BTF3 PDS5B G3BP2 ZC3H18 BRI3 XRCC6 SIGIRR RAB21 RNASEH2A UBE2S THOC5 ARPC1B DHX9 NUCLEOLIN SEC13 TRAF5 JUNB UGP2 ACYP1 SURF4 ITGA6 CUTA ANKRD36C PPIA C12orf75 RBM42 WAS IDH2 BTG2 MARCKSL1 NDUFB9 SLC66A3 GPBP1L1 SARAF GPR171 SERGEF PSMB10 AAK1 CMC1 CRCP EMB RSRP1 KIF23 DNAJB14 SVIP PAIP2 CHURC1 PTGDR FOS GBP5 COX6C ZNF451 MLF2 ARRB2 UBTF SETX FLI1 NME1 RAB14 SSR2 CDCA3 CSNK1G3 COX7B HCFC1R1 ERGIC3 CCL4 CD5 DDIT4 XPO1 PHIP SASH3 NCK2 SPCS2 GCC2 HMGB2 SIT1 WWP1 RBM3 USF3 TMSB4X TUBA4A OVCA2 PCNA PPP1R9A S100A9 ETFB PFKL PCED1B EXOSC6 RICTOR MAP3K8 PTMS MCRIP1 NCOA1 URI1 RAB1B PIK3R5 SNRPD2 BRD7 DDX6 RNASEH2B PAFAH1B1 ANXA11 PTGDS SGO1 IFITM1 BUB1 ABRACL DAZAP2 LYN RIF1 ZNF644 SMARCB1 SCAMP3 SPTBN1 ATRX NR4A2 MBP GOLPH3 GADD45B EP300 SOD1 LAPTM5 STK38 SNF8 TMEM273 VAMP8 PLCL2 MDH2 BHLHE40 INTS6 GSTP1 MAD2L2 MCM10 FTL KRTCAP2 SATB1 XCL1 PSMA2 PHF3 ARHGAP26 ANKRD12 ZFP36L2 SGO2 UBL5 RSF1 SRSF2 KCNA3 RHOG UBE2M ARID4B KIF15 NDUFAF3 NDUFB1 PCSK7 TBX21 TSR3 CLEC2D H1-10 TTC3 HMGN2 CORO1A SPC24 PTTG1 SF3A2 NFKB1 SRRM2 ALDOA PTPRCAP OXA1L CLIC3 SF3A1 EDF1 GZMA TYROBP B3GAT3 PPP3CA ANKRD36B ANXA2 IKZF1 SCAND1 LPGAT1 UBE2D2 BIN2 MIER1 TWF2 SAMD3 DDX3X CHCHD1 ZC3H7A CDC20 CUEDC2 WHAMM HMGN1 CDC25B TNFSF8 TINF2 HOPX PSME1 HLA-C ZYX LAIR1 FAM133B XBP1 HLA-DPA1 RRBP1 GPS1 MAP3K4 CA5B SQSTM1 PTPN2 ULK3 SRSF6 KRT10 UBB H2AC12 RFC1 IFT38 EIF3L CEP78 PCM1 CIRBP MIF MYH9 STXBP2 TAP1 SERP1 PPA1 RSL1D1 GNAS PFDN5 TOP1 SLC25A1 SHMT2 N4BP1 PPP1R15A WBP1 PARP10 PSMC6 PDS5A LITAF FAM111A PTPRC TUBA1B AKT3 SESN3 SMS TBXAS1 NAA10 SH2D1B SLC25A39 CHLSN MRPS27 THUMPD1 UFSP2 BORCS5 SRRM1 SGTB SIGLEC7 CST3 SREK1 PTPN12 CD63 DDX52 ITGA4 KEAP1 APH1A DLG1 PSME2 P4HB ACTG1 SSBP3 LYST MICOS10 EIF3K UBC IMP3 UBE2J1 CISH ZBTB7A DHX58 ADNP NCSTN SFI1 FGFBP2 ERLEC1 NDUFA3 H1-5 CNN2 MYO1G SLC2A3 CD81 FIS1 MAP4K4 POLR2J RPAP2 PLAC8 PFN1 ANXA5 DHX36 EIF3E ZNF683 CRTC3 SLFN12L RAB11B GZMK FDFT1 ARAP2 CDKN2D C19orf53 FKBP8 MYC MVD VPS28 LRPPRC RBM39 NDUFA11 MYL12A CRIP1 TXNIP BANF1 ARRDC2 TLN1 EZH1 NRDC NAP1L4 CDK1 TMEM258 TRAF3IP2 LARS1 ID2 HELLS DIAPH1 CHMP4B PNN TSPAN14 GMIP CEP85L USP15 CXCR2 SMARCA5 FLOT2 FTH1 SCAF11 CD99 SBDS YWHAE RNF214 OSBPL8 CCDC88C MMP24OS SRP9 TRIM44 NIPBL DYNC1H1 IRS2 OTULIN CD6 TOMM40 CSRP1 TULP4 RPN1 PCBP1 ZNF791 LAT2 EEF1G CCSER2 TEX264 SMC4 GPI TOB1 SNRPF PARL SET FOSB ADAM8 DYNLL2 SPECC1 CASP8AP2 MKI67 OS9 CNPY2 TNFRSF1B GOLGA8A GZMB GBP1 TRAPPC10 GOLGA8B TMEM179B ACTR2 BCAP31 UBA7 ACD BOD1L1 SYTL1 CTSW C12orf57 HLA-DPB1 EVI2A RDH5 MORC3 NUB1 COTL1 FNBP1 CXCR4 COX5B NFATC2IP MSL3 CAT USP16 PSMA6 AKAP17A HCLS1 TRIM33 RPAP3 FLNA NDUFB11 SUN2 RGS2 POLR2E EWSR1 CD7 NDUFC2 CENPF KIF2C EIF2S2 RFTN1 TAGAP METTL26 CLSTN3 GSPT1 BAG6 NEDD8 UBE2R2 SPTAN1 ZNF32 ERO1A CD84 METTL9 PSMF1 UNC13D SAR1A ARHGEF6 CYBC1 IRAG2 TMBIM4 SSU72 RAC2 KLRC1 CTLA4 PRDX3 TPST2 H3-3B OXLD1 UQCRH CLASP1 PDCD4 TLK1 IVNS1ABP ARRDC1 JUND PRF1 SLK KIF5B FAM76B SMC5 LSP1 LYAR TLE4 PNRC2 ASPM SRSF3 RECQL SEC61G RASGRP2 PPP1R18 KDELR1 EIF5A ARHGDIA ARHGAP45 PPP1CA AHCTF1 TNRC6C KIF20B EIF4A1 ARGLU1 TMED2 RNF44 BCL9L GIMAP4 SSBP4 ARHGDIB BSG DEF6 IL6ST LCP1 DOK2 MIS18BP1 RNF167 PLCG2 SRA1 PTEN ZNF207 PIM2 SMG1 OGA FNBP4 SS18L2 ZRANB2 MDM4 GNLY LGALS1 CHD6 SEMA4D LAT LYZ RNF213 COMTD1 SLFN5 AP1M1 SENP6 VPS37B SAT2 NUCB1 PABPC1 FOXP3 DTHD1 RBM23 CENPE SCFD1 CD226 CDK12 CLSPN REST COMMD3 ACIN1 IL18R1 EMD SLTM ATXN1 PPP3CC PMPCB ITGB2 MATK TXNL1 GAPDH NELFE ABHD14B KAT6A RIPOR2 DNM1L FCER1G B2M KIDINS220 UBASH3B CKS2 CDYL LAPTM4A CD37 TMF1 SERBP1 SUB1 ANXA1 HSP90AA1 GPBP1 CDC14A TOR1AIP2 PNKD CLIP1 CDCA5 PPM1M IL10RA PLD3 PPP1R10 YBX3 DNAJA1 ANKRD44 PARP14 VPS51 NDUFA1 IL7R TAGLN2 EPB41 CUL3 GPRIN3 U2SURP NSD3 LNPEP NAPA EMG1 BZW1 ELAVL1 RSAD1 UBL7 SRM BCL11B CRELD1 TPX2 SMU1 AGTRAP ATXN7L3B KLRD1 CCNL1 COX5A ARID2 DPP7 GPAA1 SDF4 CBX5 UQCRB PSMC3 ANKRD11 TOMM7 ARCN1 SUMO1 TUBB CAND1 FBXL15 BLCAP CST7 TXN STARD3 DDX23 GRINA AKAP9 NOP53 PTS RHOA PRDM1 TRA2A PDLIM2 NCOA7 TNRC6A POLD4 EIF5B NAP1L1 BRAF CYBA MAF1 TMC8 CDIP1 MYBL1 SLC25A5 RAB8B SLC25A20 MAL

Column: 41467_2021_26940_MOESM7_ESM.xlsx-B-DEG-Unnamed_7
Caption: Supplementary Data 4
Genes (1665): UBE2D2 MYO1G KIF2C DENND1C SCRN2 USP16 TSC22D4 C1orf56 PASK DDT TNFRSF1A OXNAD1 PTGDS C19orf53 DLGAP5 KLRB1 TOMM5 TSR3 COPS9 CD84 ADGRE5 TERF2 BRI3 WDR74 EIF3A TPR POLD4 ACD TRIM73 EIF6 TOP1 IKZF1 HIKESHI SLFN5 SEC13 BCL11B SCAMP3 GLTP CEP290 LAPTM5 IL7R COX7A2 CXCR2 GBP1 LY6E PBX4 RICTOR CD300A BTF3 APOL6 SOS2 CDCA5 KLF2 TASOR2 RBM26 ZNF37A ANKRD44 C12orf75 THOC1 SUZ12 FNBP1 RNF157 MYL12B ZWINT GPI IFT38 EEF1G ANXA5 KAT6A ITFG2 YTHDC1 TNFSF8 STK17B PRNP MYL6 MYOM2 ARL4C POLR1D NFATC2 UQCR10 SF3B4 SNF8 CHMP4B TRIP12 PRDM2 PABPC1 PSMA6 SNRPB2 GPR171 RBM23 FUS CLASP1 EEF1B2 SMS LAT ELAC2 NAALADL1 LAT2 GZMM ARPC1A LDLRAP1 ZNF32 ARHGAP9 PNRC1 GBP5 RHOT2 CD46 FXR1 STIM2 ZC3H13 LAIR2 PDCD7 WNK1 PSMB10 SYNRG MMP24OS CENPE GNAI2 DYNLL2 NAA38 GSTK1 RASSF5 RSRP1 SPSB3 GNS CKAP2L UBE2D3 CXCR4 FAM111B NDUFC2 GTF2A1 ADIPOR1 BAX SHISA5 CUEDC2 PCM1 GRK2 EEF2 TARDBP GCC2 ULK3 RGCC PPIB ZNF644 CKLF PBDC1 CBX4 PRIMPOL HLA-DPB1 ZNF224 MUS81 TAF10 FXYD5 COXFA4 ZBTB11 CLSTN3 ID3 PLCG2 ARPC4 TASOR TSPAN32 AAK1 PIH1D1 RRM2 ANXA1 OASL H1-3 PLCL2 CTDSPL2 TBX21 FAM204A PCLAF GOLGA8B PXN PDE7A MZT2B KNL1 MAT2B DOCK10 ADNP COMTD1 PIGT MARCKSL1 KMT2A P4HB DCTN2 PPP1R14B MICOS10 LLPH FMR1 CD160 ELK3 TRAPPC1 TNFRSF18 PFDN5 CSNK2B SRSF10 SRGN ELAVL1 RIN3 NCOA1 BCL2L11 AKAP9 UQCRB SURF4 SLCO3A1 POLR2E HLA-DRB1 C1orf162 NUB1 ARL5A ITGB7 CYBC1 TMSB4X KRT10 LAMP1 TMEM273 HCST EIF5B KAT6B H4C3 ANXA2 UBE2Q1 YPEL5 TMEM59 PFKL KIF15 TNRC6C AKAP8 TXNL4A YBX3 CHD8 TLN1 TOMM40 APMAP EIF3E CHD2 SRP68 U2SURP LCMT1 FLOT2 ITGB2 LENG8 PHACTR2 VAMP2 AMD1 NUCKS1 TMED2 ARHGAP26 STING1 FDFT1 RNF213 CCNB2 ABRACL SLC44A2 SPTAN1 CWC22 EIF4A1 SELENOF GMFG GOLGA8A TMC6 EZH2 ZNF652 PTGER2 PNKD APOL1 CCNB1 TADA3 PLSCR1 SLC2A3 GSN PCNX1 CHURC1 KIF20B ITM2A ZNF292 ERH SUB1 RASGRP1 ZFP36L1 ARF5 LRPPRC HSF1 PARP10 LCP1 S1PR5 SRSF2 FUBP1 CAP1 PTEN PHF1 DDX23 PIK3R1 TMSB10 SRRM2 SET MAP7D1 HMGN1 CDC14A SMAP2 ATXN1 RASSF1 ABHD14B STK39 COTL1 GZMK DDX39B GNAS NOP53 TTC39C BBLN SKIC3 UBASH3B RGS2 PSTPIP1 ECH1 GSTP1 TUT4 CNPY3 COX7B CHCHD2 RAB8B BBX UBE2L6 SELENOK TSPAN14 NUCB2 UBIAD1 ADGRG1 MIA3 GLMP H2AZ2 RPAP3 C1GALT1 PSMC3 BCL9L C12orf57 NIN CSNK1G2 CTSW COX6C H2AC20 EVI2B CUL3 NKTR DYNC1I2 CYB5R3 POLR2J VAV3 STAG2 EPB41 BAG6 GTF2I PSMA2 CDKN2D DDX6 CHP1 UBA1 TNFAIP8 HERPUD1 ANKRD36C XRCC5 H1-2 BZW1 NDUFA11 PURA BRAF WTAP IL12RB1 SRSF5 ICAM2 NPDC1 UGP2 RFC2 MKI67 PGK1 CD81 TRAF3IP2 ORMDL1 SGTB SLC25A39 ARHGAP45 ZEB2 EIF4A2 SLF1 CCND3 MCM10 SMIM29 RALBP1 RAD23A CHLSN PSMC6 TEX264 ATAD2 SUMO1 CD6 POLR2G HPCAL1 SELPLG SCAF11 NSD1 PLAC8 NCSTN GABARAP PCSK7 STK26 TPST2 CLIC3 TOMM7 RCAN3 SYNCRIP PSME1 HLA-B MPHOSPH9 RIOX1 ERBIN KTN1 ZAP70 NDUFV1 RNF19A AGTPBP1 STXBP2 IER3IP1 REST SHKBP1 LYST SHOC2 TULP4 CNN2 PTMS IRAG2 RHOC SPC25 ARGLU1 NAPA PTPRA PPP1R10 IQGAP2 OTUB1 PIP4K2A RNF167 DNAJB14 RPN1 ITGA6 PARL AP1B1 DDOST SFPQ PPA1 SCAMP2 PRPS1 CD3D FOXP3 MLF2 GIMAP5 NRIP1 EEF1D KCNAB2 CD53 SUPT16H IER2 CWF19L2 COX5A TAPBPL IFITM1 DYRK2 MYO1F PRP4K CHD4 TMEM179B TMEM258 RAB5C SELENOH KCNA3 CASP8AP2 RASAL3 SUPT4H1 RBM3 TRIM33 HCLS1 WBP2 DTHD1 CLIC1 GET4 FNBP4 MAPKAPK3 NCK2 ACO2 CAT SMIM14 COMMD3 SLC25A5 ID2 UBN1 SGO2 EIF1AY SPECC1 HMOX2 HSD17B10 TLK2 NAP1L4 PTMA CMC1 NDUFA1 CST3 NSD3 SHMT2 TAX1BP1 DENR BATF SRSF7 NRDC CBL SNRPN MSL3 NSRP1 THOC5 SREK1 CD320 DHX36 LTN1 PTPN12 PCIF1 ARID5A RNF214 SPINK2 ZNF331 SRRM1 CCND2 EPC2 TBC1D10C CDK2AP2 ANKRD11 KDM5A MXI1 UBL5 NDUFB1 NDUFA6 PTBP3 EVI2A ACYP1 LCP2 THAP12 UBTF SMARCB1 GADD45B SMDT1 CCNL1 PPP1CA MVP KEAP1 NOP56 TKT ITGAM DDX3X ARRDC1 PLD3 FAM107B IGFBP4 EIF3L GSPT1 GATAD2A GZMA DEF6 TM9SF3 MIER1 SSH2 MRPL23 ALYREF SRSF3 NUCLEOLIN PTGDR KATNBL1 TPX2 AHNAK CRYBG1 SASH3 ARF1 NHERF1 MYCBP2 LIPA EWSR1 MRPL47 TOMM20 HLA-DPA1 IER5 DNAJA1 MGAT1 RNF169 UQCRC1 LSM4 LARS1 TK1 B3GNT7 CLSPN TMPO MDM4 ZFP36L2 MAF CNPY2 PNRC2 NR4A2 TWF2 HP1BP3 RSL24D1 FLOT1 ARFGEF1 BDP1 SRP14 SPTBN1 GIMAP4 AGTRAP SCAND1 PPP4R3A DYNC1H1 SAR1A MIF ABHD17A EMP3 MIEN1 ARHGEF1 SLC5A3 MAPRE2 PAXBP1 INTS6 CTSD WDR5 NAP1L1 RHOG INPP5K SLC38A1 PRR13 TRIM56 SKA3 UTRN CEBPZ PTS SSU72 SNX3 BRD1 PLK1 TNFRSF14 TSC22D3 ADA PDLIM2 NOSIP KIF11 TRIM22 MLLT6 PRR14 OSBPL8 GOLPH3 TENT5C FYN SP140L HEBP2 R3HDM4 PDE3B VHL PKM ATF7IP ITGA4 UBE2M TRMT112 DCXR LAMP2 IFI44 OGA SETX CENPC ABR YPEL3 NT5C UQCR11 MELK CDV3 BNC2 LAPTM4A PICALM LTB B2M NME1 DDX3Y ZNF33A SIGIRR CCL4 SF3B1 TRADD ST3GAL5 SOS1 EMB GYPC NDFIP1 IL18R1 EIF3K GLS KDELR1 SYTL1 CIAO2A SYNE1 AKAP17A HIVEP2 TBC1D10A LAMTOR4 FAM89B DDX17 DPM3 CNTRL SLC17A5 CLPP CRCP MAP2K3 SSR4 CX3CR1 LYN RABGGTA LIMD2 ESCO1 WDR45 SRSF6 UBR4 MXD4 PTPN6 ZRANB2 PRKDC MYC SHFL CCDC186 IL6ST CHD6 TMUB1 WBP1 MAP3K4 HAPSTR1 HELLS H2AC12 GNB2 PTPRC BTG2 MAP4 KRTCAP2 SNRPF IFI6 HCFC1R1 WDR1 RHOA SESN3 TOR1AIP2 TMEM41B CKAP2 TNRC6B NUF2 ATAD5 SGO1 CD8B ZNF217 FIS1 XCL2 TMOD3 FCER1G EEF1A1 TUBA1B TXN RESF1 ARHGDIA MRPS27 FKBP5 SPC24 SLC25A6 TTC14 TINF2 LRP10 SLK UFSP2 BLCAP SMARCA5 MAP3K8 SLC27A3 MVD DENND2D COX6B1 BOD1L1 CCNQ RSF1 SYNE2 USP34 HMGN2 DAP3 PTPN2 CCNY MDH2 NCR3 OXLD1 PTP4A2 PHF3 TOB1 ETFB MBP TGOLN2 CAST KPNA4 FBXW5 FLNA NCR1 TPT1 RRBP1 HPS1 CREBBP ITK HAUS4 CD3G MRPL12 TMF1 MYB ZFAND6 CREBRF COX6A1 CD3E PPM1M MBTPS1 PDE4D SPON2 FAM76B USF3 SLC35B2 CDCA3 HSP90AA1 FCGR3A YWHAE SF1 PHACTR4 PCF11 STK4 CA5B TAOK3 PSMF1 STAG1 EVL CBX5 NCOA7 PAFAH1B1 PTPRCAP CSKMT STARD3 CHKB CD69 R3HDM2 ZNF148 WASHC1 PPP1CC RCSD1 ARL6IP1 TYROBP ZNF207 LNPEP TUBB CD244 ZNF451 TAP1 SARAF EXOSC6 FBXW7 CD8A UPP1 NME2 TRA2A P2RY8 CCNA2 CD226 SMC5 PRDX3 MED13 SENP7 DDIT4 PDS5B UBL7 RIOK3 RORA ARHGEF6 AGK ZMYM4 GNPTG SPTY2D1 PSMB9 PPP2R1A AP2M1 NFKB1 SRA1 POLR2L TRIM38 CNBP BRD10 OST4 RNF44 AMZ2 RHBDD2 ELOB RPAP2 REL RASGRP2 CST7 AAMP IL32 TLK1 RBCK1 CALR AQP3 GSTO1 KIF5B UBE2H GIMAP1 ARID4A ANKRD36B EIF5A IL2RB GPSM3 FKBP1A DHX9 PAIP2 ATM ASCC3 ACTB MPHOSPH8 PSAP CFAP97 ARID4B TMEM43 ARAP2 PDCD4 N4BP1 SERP1 EIF3B ARHGAP4 HIGD2A NARS1 NFATC2IP TXNL1 STXBP3 COX5B GBP2 WDR82 ICE1 CLEC2D GALNS YWHAQ METRNL ETS1 TOP2A ZBTB38 NUSAP1 SH2D1A RAB1B CYTIP HEXA TACC1 AURKB OTULIN MRPL4 TTC3 RDH5 ASMTL OXA1L ARCN1 SSBP3 PSMB3 GRINA SENP6 ATXN7L3B SQSTM1 ARRDC2 SAP18 VPS28 XPC ERLEC1 SETD2 SSBP4 PPP1R18 UBALD2 SELENOT SIGMAR1 IFITM3 COPE CHCHD10 N4BP2 GLB1 SIK3 RBM42 CTLA4 FKBP8 NAAA FCMR CHCHD1 BIRC3 H1-10 SFI1 SYK SUN2 LCK PLEK PPP2R5C DUSP1 SPAG9 RGS14 CEMIP2 MAP4K4 PPP3CA MYSM1 ARID1B AHCTF1 G3BP2 PMPCB TSPO HUWE1 SMARCC1 CCNI PPP1R12A GPS1 ZBTB7A NUFIP2 TMBIM1 PMF1 DDX24 RUNX3 XPO1 IDH2 CDK12 ZNF708 ZNF683 RAN S100A4 SH2D2A TMEM120B KIR2DL4 QKI SELENOW CDC5L MFNG MACF1 CLK1 SMAD2 JAK3 PPP1R2 TRIM44 APEX1 OS9 YWHAH UBE2J1 TTN PTTG1 KIDINS220 STAT1 BAG5 EIF1 AKAP13 AP1M1 RSRC2 HSH2D COMT CD247 SERF2 HMMR EMG1 VPS51 TLE5 PPP4C ZDHHC3 MAN2B1 IKZF3 FBXL15 FLI1 IFI16 NDUFA13 SNRPB B3GAT3 PHB2 PPIA PRF1 DPP7 CCDC6 SMU1 LSP1 HLA-A RAC1 ZNF394 ZFC3H1 RAB11B ZNF518A SF3A2 SATB1 NUTF2 SORL1 BLTP1 HOPX SAT1 PDS5A LEF1 ANTKMT EPM2AIP1 SMIM10L1 ZNF91 PIBF1 PGD PBRM1 ARPC1B CITED2 IGFBP7 SPCS2 NUCB1 SNX17 XRCC6 ABHD12 REX1BD ELMO1 TBC1D25 GZMB PARP8 ASPM EIF2S2 PMAIP1 DLG1 APOBEC3G MAP3K1 KIF2A NDUFA3 DDX46 CTSA CDIP1 CAND1 GNLY OSBPL5 DDX21 RAB7A NDUFS6 CKS2 SCFD1 RAB21 CD27 ACADVL MAPK1 RNF166 H2BC9 CSGALNACT2 EIF2S3 HLA-DRB5 PCED1B CD7 MIF4GD MDFIC FOXM1 XCL1 SPCS3 SDHAF2 SLC39A10 USP1 TNFAIP3 LPGAT1 NCOR2 CCSER2 ANXA11 EIF3F ZMYM2 SAMD9 SBDS RECQL IK ROCK1 UCP2 ZC3H18 BCLAF1 ARPP19 TMA7 DUSP2 PPP1CB PCBP1 TRPM7 CCL5 S100A9 PRMT1 CCDC141 IL2RG BHLHE40 PPP1R15A ETNK1 PAG1 WHAMM SEC61G LPXN SPTSSB GNG5 CDYL IL10RA DOCK8 VCP BIN2 CHD1 GLUD1 OAZ1 MND1 CEP350 SYNGR2 EIF3J YPEL1 SLC1A5 CASK FGR CFL1 EMD ARF6 CEP85L CD2 WWP1 FTH1 RFTN1 LAG3 BANF1 EP300 RBM39 FTSJ1 LYPLA2 ADAM8 ZFP36 CCDC82 KIR3DL1 CD99 SNRPD2 SIGLEC7 SERGEF UBA7 FGFBP2 KRR1 KLF13 SAMD9L UBB NDUFAF3 PTDSS1 GOLGA4 THOC2 HMGN4 PIK3R5 PFN1 FRYL PHF10 ERO1A CAPZB STK17A RSAD1 GAPDH KLRF1 LGALS1 CDC42 GMIP KIF23 COX16 NEDD8 SRP9 MIS18BP1 DDX39A BSG PGP SLC4A7 TNFRSF1B AP3S1 MORC3 VAMP8 CD74 MAP3K2 CDK1 METTL26 TRAPPC10 ASXL1 CSRP1 CDC42SE2 PREB VPS4B HECA STK38 CDK13 CENPF GTSE1 H3-3B MYO9B CEP78 CORO1A H1-4 WAS CLIP1 TCIRG1 YIPF4 KLRG1 ERI3 URI1 POMC PLP2 SNRPE CTCF ZYX SAMD3 MBD2 MALT1 GRSF1 AP2A1 CD55 BPTF UQCRQ FPGS THRAP3 PAXX JUN FTL DTL BAZ1B COX7C HSD17B11 CSNK1G3 IRS2 XRN1 RAC2 BCL2 DPF2 CALM2 CCDC66 METTL9 MAP2K2 ZBTB1 ELOVL1 DNAJC21 NDUFB8 CUTA UBE2R2 NENF NELFE AKT3 RNASEH2B PRPF40A FAAP20 MAF1 IFI44L IGF2R ANKRD12 CPSF7 SLTM MAD2L2 GLIPR2 MCRIP1 THUMPD1 MYH9 DDHD1 RNF181 HMGN3 RSU1 TECR SF3A1 PAK2 CDK11B SMC4 OFD1 ICAM3 DNAJC4 RHOF DOCK2 APC PRKCA CAPZA1 LAMTOR1 NIPBL KLRC1 ATRX GZMH SDF4 TTC38 SAT2 TRABD ESCO2 GPBP1 ANXA6 DUSP12 PTOV1 SIPA1 TMED9 RFC1 WDR83OS RASA3 PARP14 UNC13D CDC20 FYRD1 FOS S100A6 RAB24 CCZ1 APH1A ACTR2 CD63 LBR CD37 CMIP POLDIP2 CRIP1 N4BP2L2 PCBP2 CD5 PACS1 TMEM11 SMC3 PYHIN1 RNF126 TACC3 DDX5 SRM ERAP2 VIM SEMA4D PPP3CC LMF2 ERCC2 ZNHIT2 DOK2 PPHLN1 RNF139 PNISR CNOT6L RGS1 CLEC2B NDUFB9 RBM33 BCAP31 BCL2L1 CALHM2 TRAF5 RNF149 ZNF276 DEK TMIGD2 TSPYL2 SMARCA2 RAB14 ATIC MAFF CD52 STUB1 DAZAP2 RNASEH2A KLRD1 ETHE1 SVIP LITAF SERBP1 MAL RFLNB FLT3LG TPM3 SS18L2 LYZ PRDM1 DDX18 CHD3 COPZ1 SELL PKN2 EDF1 FAM133B S1PR1 CEP55 TOP2B MAD2L1 GPAA1 ANP32E CYBA PIM2 ARHGDIB COMMD7 CCR7 H1-5 TPI1 NKG7 ROMO1 LAIR1 FOSB RTF1 USP33 FAM111A IMP3 CAB39 TNRC6A MEA1 PSME2 CYTH4 TRAF7 SOD1 TNFSF12 NMT2 PML TBL1XR1 DIAPH1 ASH1L CISH DHRS7 NAA10 RNMT DNAJC8 CCDC88C CHMP4A TTC19 PTCD3 LIME1 UBAP1 TMBIM4 PIM1 DDX52 NIBAN1 SON TMEM230 JUND SCML4 GLUL OVCA2 GDI1 CDC25B SLC38A2 USP15 PPP2R5E BORCS5 CYLD RBM5 MYL12A BIN1 SLC66A3 TBXAS1 HIPK1 TCF7 JOSD1 GMDS KMT2C TLE4 GOLGB1 RETREG1 RIPOR2 HELB MYBL1 ARRB2 SYS1 JUNB ACTG1 ARID2 CALM3 ATF6B SH3BGRL3 ZNF638 KIAA1143 SMCHD1 S100A10 ZNF791 GGNBP2 VPS37B TNIK GATD3 GPBP1L1 NSMCE3 PHIP PSMA4 CMPK1 CYFIP2 HLA-C PNPLA2 PLAAT4 TXNIP RIF1 VPS13C S100A8 RB1CC1 PRSS23 CD48 VSIR BLOC1S1 UBE2C TAGAP BIRC6 PRRC2C CIRBP SLIRP S1PR4 TMEM219 ERGIC3 DNM1L ALDOA SLC25A20 PNN GPRIN3 BUB1 ITGB1 NECAP1 IVNS1ABP LPCAT1 UBE2S RAP2C HMGB2 EVA1B MZT2A XBP1 PJA2 ARHGAP17 GPR183 TMC8 CNPPD1 RHOH ATF4 KANSL1 UBC RALY USP7 SSR2 LYAR PCNA LUC7L3 AUP1 SMG1 RSL1D1 IFITM2 NDUFB11 YME1L1 PET100 SLC25A1 INPP4A SLFN12L PHF19 GBP4 DHX58 SNRPA MED15 CRELD1 MATK PTPRE CYCS RBM25 SIT1 LTAP1 EZH1 BRD7 NASP SHARPIN CRTC3 PGAM1 SQOR SH2D1B TUT7 ACAA2 FCRL6 BORCS7 EFHD2 UQCRH SEC61A1 WAC PPP1R9A TRIP11 G6PD CCDC59 TUBA4A ZC3H7A GOLGA7 PPDPF INO80E TAGLN2 SPATA13 ACIN1

Column: 41467_2021_26940_MOESM6_ESM.xlsx-A-Markers-Supplementary_Data_3_Seurat_based_clustering_of_all_intratumoral_lymphoid_cells_analyzed_by_scRNA-seq
Caption: Supplementary Data 3
Genes (1140): CCL3L1 DAPP1 VPS37B KLF13 ADGRG1 TLR2 C1QB ENO1 RUBCN EIF3L RHBDF2 NFKBIA DSE CD7 PTTG1 RORA FCGR2B CCDC186 CD247 RASSF4 LYST RAD21 ZRANB2 AIF1 TGFB1 PDGFB NUDT5 GAS6 STMN1 ZWINT ANXA6 UTRN NUCKS1 CALM3 PIK3R1 KMT2A NUSAP1 ASPM COX6C WDR1 TRABD SYPL1 IDH2 F3 SETD5 CRTAM TNFRSF25 ANKRD11 BCL2L11 ARL6IP1 CENPX CDKN1A FOSL2 AREG RIF1 FCGR3A TSPO FUS CCDC167 ANAPC11 LEPROTL1 PSMA5 CFD PDE4D RIPOR2 ACTB MYO1F RRM2 SERPINF1 FYTTD1 ZFP36L2 RBM26 PMAIP1 SLC15A4 ACSL1 HPRT1 COX8A SLC16A3 SHANK3 DNPH1 PSMB2 P2RY13 C1QBP YWHAH ASF1B SEC61B AURKA MAPK1 LMNB1 ANXA2 CCT5 FKBP11 SGO2 MEF2C CCL4 HLA-DPA1 PDK4 ETF1 RCSD1 SAT1 CXCL8 EPB41L2 EIF3G KIF20B CHEK1 CXCR6 SMIM3 RESF1 CYBA STOML2 HERPUD1 CAPG PPIA STK17B CD82 FOXP1 CREBRF PA2G4 PRKCB PLXDC2 KLRG1 ADORA3 SGK1 S100A11 LRP1 AKAP17A MAFF SNRPB CCL5 CD14 CD68 DYNLL1 SLC11A1 MRPL11 RANBP1 ASXL1 TRAF1 PSMC5 HAVCR2 TM6SF1 ATG101 FPR1 TRAF4 SNRPD1 APEX1 SLC1A3 ARPC1B FCER1G RNF144B VAMP8 ITM2C NSD1 BTG1 ILF2 SIRPG TFDP1 ABL2 MDM4 RAC1 DCTN3 CXCL16 COXFA4 RAB31 ICAM3 KLRC1 RASA2 CD2 MANF HIGD1A CCDC50 GIMAP7 HLA-DRB5 HLA-DQB1 KIF22 LIMS1 BIN1 PSMD7 IFNGR1 PNISR PYCARD MGST2 SSNA1 GMNN EGR1 SPCS1 HVCN1 NPM1 NDUFB11 NDUFB2 ODF2L ABHD12 FGFBP2 LYZ LILRB4 SUB1 VMO1 NCAPG2 ARPC5 CKS1B XCL2 NUDT21 TNFRSF1B PLD3 CORO1C SAFB2 FEN1 JAK1 CYTIP WDFY4 DSTN OLFML3 IL2RG NDUFV2 BASP1 TPM4 MAP1A PLTP LTC4S COTL1 DHFR PLIN2 SYK CST7 BIRC5 CENPU FCHSD2 IRF2BP2 CST3 HMGA1 PSMC3 CCL4L2 DUSP1 LAIR1 UHRF1 NCAPG MCM6 VRK1 ARHGAP9 MAFB HBEGF SLFN5 PRRC2C LY9 IL2RA SMG1 EMP3 TUT7 KNL1 OSM SEC61G PAG1 IFITM2 LTB CAT PPM1G HMOX1 CTLA4 S100A4 CEP55 APOC2 NCAPD3 TYMS CLN8 CDC14A HSP90B1 ETV6 SPP1 ADAM28 N4BP2L1 SMAP2 SRP14 UPF2 UBE2S PARP9 NIBAN1 MACF1 DUSP16 NDUFS8 MAD2L2 SNRNP200 NCOR2 AGO2 SLC7A7 SEL1L3 BIN2 ANKRD13D CEBPB PTRHD1 LST1 SINHCAF GABARAP SH2D2A GNG7 BCL11A MZB1 FGD4 LSP1 PARK7 EZH2 NCF1 CLIC3 DDX39A THEMIS FGD2 MSR1 IRF4 NDC80 S100A9 SNRPG ZNF706 GPR183 HLA-DRA SNX2 HMGB3 TYROBP CSTA AURKAIP1 PYHIN1 HLA-A CD40 BIRC3 NFKB1 MRPL51 FAS MOB1A MCM2 SERPINA1 FOLR2 TBXAS1 AQP3 ACTR3 SDF2L1 PLP2 BTN3A1 GTF3C6 NGFR NUDT1 NUDT16 GBP5 CDK2AP2 RBX1 GLIPR2 H4C3 IFI30 YWHAQ HLA-DQA1 PPM1K ANKRD22 CTSC C5AR1 SPON2 SSRP1 RALY TRIM33 AOAH CLINT1 CMTM6 SPOCK2 CD63 SMIM14 ARGLU1 LILRA4 DCK NFKB2 RHOH EEF2 SPINT2 PDCD5 PPT1 GSN HMGN3 KLF6 SELENOP TRIM56 CIITA FCGRT VSIG4 CPVL EFHD2 CHMP1B AP2M1 APP LGMN KIF11 SRGAP2 CBX5 DBI NUF2 MECP2 SYNE1 NDUFA12 ANP32B KIFC1 HIRIP3 GNPTAB CRYBG1 CXCR3 SCPEP1 KDM6B AP1B1 BLNK CCR7 RALGPS2 HMGB2 RNF130 MYL6 PHLDA1 OGFRL1 TUBA1B ADGRE5 XAF1 USP36 ACP5 CENPW ORAI2 C12orf75 SRSF10 GSTO1 FCGR2A RAB9A PTPN4 FYN EIF1AY YPEL5 CDYL ANKLE2 IL3RA ITM2B CENPF RNF213 ISG20 NAMPT TPX2 ARL6IP5 C1orf21 RAC2 GAL3ST4 TPST2 S100A8 PPA1 IRF7 GADD45A BLOC1S1 ERH ADAP2 NSD2 LPCAT2 RRM1 MAF GNA15 MALT1 FTH1 JAML YBX1 SELENOH MPEG1 FGL2 RASSF1 TMIGD3 NOPCHAP1 SMCHD1 TXNIP FOS RNASET2 PBXIP1 BRCA2 MKI67 TAMALIN STAT1 C1orf54 CARD16 PPP1R14A ABHD17A ARHGDIB IER3 DNAJC9 H2AC20 FKBP1A ISG15 EEF1B2 CNN2 SERPING1 TNIP1 KLRF1 GZMB CYFIP1 IFI27 NDUFB3 CD3G KMT2C UBE2I USP1 MYBL2 PSME2 POU2F2 PSMA2 HTRA1 CCNG2 SIVA1 TFRC GPNMB PSMB6 IL18 NFKBID LAT HOPX RHOB DOCK4 PELI1 TANK CD37 PIM2 CD55 LSM5 EEF1A1 FOXP3 RBM33 CENPH SYNE2 SERP1 RGS1 CENPN CCND2 SLC2A5 NASP NABP1 UCP2 ALDH2 MARCKS LY6E TNFSF13B VDAC3 MKNK2 RSRP1 B2M RBL2 CCT8 ANKRD28 CCDC69 IL2RB IFI6 ATG2A F2R TRAPPC10 PTAFR SMC1A NACA BCL2 CCNB2 JAK3 TRIM44 ARPC3 BTK RHOC BANF1 PHB1 SH2D1A ACTG1 GGA2 KCTD12 SLBP NR4A1 PCED1B FABP5 MAD2L1 KLF4 BBLN RAB20 IFITM1 CORO1A DENND2D RGS21 MCM5 CPM HMGB1 SOX4 JUN QKI NFATC2IP PHTF2 IGSF6 GRN ZEB2 SNRNP25 MACROH2A1 H1-5 LPIN1 PLAC8 AKAP13 LDHB SERPINB6 ELL2 UBE2G2 TNIP2 AP2S1 GTSE1 IL13RA1 TUBA1C ODC1 SLC43A2 BRD1 WDR76 PMEPA1 SMARCB1 SLCO2B1 HSD17B10 ASAH1 LSM2 CD84 DUSP4 CENPE H2AX C1QC GSTP1 TC2N EIF3I ARHGAP24 SUPT16H LIG1 LCP1 FKBP5 NLRP3 KPNA2 SAC3D1 SECISBP2 CX3CR1 SFT2D2 PALD1 STRBP RASGRP1 GATA3 IDH3A CLEC2B CD83 ARAP2 RGS2 UBE2C GAA H1-2 TCOF1 ZDHHC12 HNMT PRF1 NUCB2 CACYBP CREG1 DAB2 LPP RCAN3 GLUL ETS2 ANP32E CD86 TNFAIP3 IER5 TMEM119 ATAD5 TMT1A CTSD LUC7L3 SLC31A2 CKLF TAGLN2 LAIR2 MS4A6A CREM CH25H ENTPD1 SF3B6 C3AR1 GRINA CALHM6 SRGAP1 EZR CTSZ CTSH BHLHE40 SNX3 TOP2A PTPRC SLC25A5 ETFB TK1 RNASE1 SNRPE THEMIS2 SKA2 IKZF1 H2AZ1 PCLAF CD28 GNG5 SNRPD3 BID TYMP APLP2 RPA3 TUBB4B MSI2 PCNA TSC22D3 FDPS RTKN2 BATF CXCR4 CTSS SELENOS FANCI UBE2J1 SUN2 ANXA5 CNDP2 VEGFB MZT2A PSMD8 TXN DNAJB1 SWAP70 FIBP VMP1 PCSK7 BPTF IFITM3 RFC4 EIF1B MFSD11 REL CDKN2D GZMH SUMO2 H1-4 RNASEH2C TNFRSF9 PTMA TNFRSF18 PSMA7 TSPAN13 PKM CLEC7A ATM TIMM13 MAST4 TREM2 CD79A ZNRF1 SIT1 EIF5A SCIN METRNL PTGER4 UQCC2 HINT1 PLAUR SLAMF1 LAPTM5 INTS6 PSAP APOE GLRX TIMP1 SLC20A1 CD164 PSMB9 PPP1R14B TMPO RNASE6 C1QA ILF3 APMAP NDUFA6 IFNGR2 CDC25B AZIN1 SOD2 SNRPF PSMA4 EPSTI1 IL32 PIM3 PLD4 GINS2 IQSEC1 SRGN LAPTM4A S100A10 TCF7 AFF3 CSF2RA ICOS LY86 VEGFA RAB11FIP1 CCL3 FLNA CD27 UGP2 LGALS3BP CD70 SIRAL2 GABARAPL1 EIF2AK4 NLRC5 SERPINB9 LAYN CASP1 UBE2L3 SNRNP70 CENPM CD3E TBC1D4 TCF4 GIMAP1 GFOD1 NUPR1 MGAT1 CD40LG PTPN1 GCC2 ACOT7 CCDC88A ERP29 SPIB MYO9B CD79B NINJ1 PSMB3 APOL6 SNX9 ZAP70 ZFHX3 HLA-DMB SOD1 MZT2B PADI2 LGALS3 HLA-DMA PRDX2 EPS15 BHLHE41 SH3BGRL3 LITAF RAN CD8A LY96 RERE TPI1 BCL2A1 TMEM106C ARID1B CNPY3 BCL11B CCL20 PARP14 GNA13 MS4A4A JUND CD4 SMC4 GBP2 RGS22 HMGN1 DEK CLIC1 MCM7 CFL1 STAB1 DTYMK SCAND1 DNASE2 CDK1 C12orf57 DDX21 S100A6 DNMT1 IKZF3 CORO1B MDH1 LYN TMEM176A KLRD1 XRCC6 HCK VDAC1 SELL NME1 XCL1 TIMP2 IL1B CD74 UQCRQ C3 PLEK PRDM1 UBE2T ZC3HAV1 MCM3 ST6GALNAC4 GPR171 SAMSN1 ORC6 POLR3G UNC93B1 LGALS1 DAAM1 CD8B GIMAP4 AUTS2 DUT IRF8 GZMM LDHA PHF19 GPX4 FCGBP JUNB CYB561A3 MBNL1 PSMB8 RABGAP1L C1orf162 TUBB ARPC2 MARK3 PABPC4 CD163 CSF1R STK10 RGS10 RHBDD2 CD69 TMIGD2 B4GALT1 MCM4 STX7 LHFPL2 ALOX5AP SRP9 TMEM176B CUX1 DERL3 NGLY1 JPT1 LGALS9 PHIP GZMK CD81 SEMA4D AXL XBP1 UGCG ZFP36L1 DUSP5 DOK2 CTSW SAMHD1 CARHSP1 CDC42SE1 USP8 RRBP1 SYNGR2 ICAM1 GAPT ITGA2B SPATS2L LSM3 CDT1 HCST TALDO1 TXK CTSL COX5A IL7R TRIB1 SPI1 SNRPC SMC2 GBP1 CDKN3 DNAJB14 TPM3 TXNDC17 STAM BTG3 PIK3AP1 CHCHD2 NKG7 CENPK LMNA CRIP1 GNL3 PFN1 CTSB RGS16 PTPN6 ANXA1 HLA-DPB1 CMC1 PHACTR1 PDIA6 EML4 CD9 SIGLEC10 CKS2 TSPYL2 G0S2 MERTK HMGN2 SH2B3 ITM2A MCTP2 BOD1L1 CD302 GPR65 PILRA LDLRAD4 OLR1 GRB2 LAT2 MVP SDCBP CD52 ZFP36 EBP PHACTR2 LAG3 SPTLC2 GPCPD1 DYNC2I2 NDUFV1 ITGAX PPP2R5C SREK1 N4BP2L2 VSIR CDCA5 PPP1CA IRF1 CYLD SLC2A3 KCNMA1 PGAM1 ATAD2 SAMD3 AKR1B1 BANK1 DUSP2 TIGIT SND1 TMEM109 GZMA THBD CD3D HMMR APOBEC3G CHORDC1 GPR34 HLA-DRB1 RACK1 MRPL27 MS4A7 YEATS4 TNFRSF4 ARPC5L GADD45B XRCC5 PRELID1 VIM MED15 NR4A3 TACC3 MATK JCHAIN SMC3 PLAAT4 H2AZ2 GNLY LSM4 MAP2K3 CHST12 HAMP FTL ZNF292 CHCHD10 DDX17 CD2AP KLRB1 CSF3R CCNA2 ARID5B FRYL DRAM2 HELLS UVRAG CBX3 ETS1 NPC2 PLEK2 CYBB A2M NKTR CLSPN IKZF2 AHNAK CEBPD ADRM1 SEM1 PSMB1 CXXC5 STING1 RNASE11 FCGR1A PRDX3 HELZ H1-3 GAPDH PFKFB3 SARAF APOC1 GOLGB1 MNDA SAE1 SHMT2 PTPRE OTUD1 CCND3 TOB1 ZFAND5 PLCG2 SLC25A37 ANKRD12 TXN2 SLC4A7 LCK TGFBI MEF2A RNASE2 AURKB MFSD1 CR2 TAOK1
